Paper: PMC5724172
Source: Rummagene, which extracts columns of genes from supplementary tables. Genes are given as human symbols even where the study used another organism, and not in the table's order.

Column: zjw2069.nxml--Protein
Caption: IgG identified eight proteins, namely p53, ETHE1, CTAG1A, C1QTNF1, TEX264, CLDN2, NSG1, and HRas (**Table III**)  Performance of eight biomarkers in discovery and validation stages of Phase IIAUCp53ETHE1CTAG1AC1QTNF1TEX264CLDN2NSG1HRas
Genes (6): CLDN2, NSG1, C1QTNF1, ETHE1, TEX264, CTAG1A

Column: supp_RA117.000212_4815_1_supp_10485_zxcsyz.xlsx-table-Unnamed_1
Caption: Supplemental Data
Genes (158): SLC25A45, TMEM185B, POLD4, MRPL32, TMEM129, SENP3, SGK1, GSTM3, CX3CR1, PDXK, TGIF2LY, CMTM7, TP53, YWHAZ, MRPL44, DMRT2, ZNF280B, ETHE1, NFE2, CHIC2, H1-0, PDIK1L, UAP1, ORMDL2, NUDT11, TEX264, MAPK10, ARHGAP1, DBN1, ELAC1, LRBA, PHF10, PPCDC, ALG8, APEX1, EDIL3, NSG1, CLCF1, OSER1, GPR63, TADA3, ZNF226, FOXRED1, HYLS1, RECQL5, CDK9, NRG3, RAP1GDS1, RND3, ESYT1, CTRL, GLT1D1, BRSK2, VCP, NME4, CD200, CELA3A, MAK16, GAD1, MFSD2A, HK2, TIPIN, RAB28, SP110, KCNAB2, TBC1D23, SEPHS1, FTL, CMTM6, BEST1, MTRES1, C6orf141, C1QTNF1, DIRAS1, GOLM2, UBL3, NID2, UFD1, APOH, CSNK2B, ARB2A, LGALS9, SDCBP, TMEM187, GLI4, VCF2, PCYT1B, MMRN2, TCP11L2, LIMS1, NOAZFP, DPEP2, RBPJ, DPP4, RAC3, SULF2, TPD52L3, KRCC1, C1R, TGIF2, CKM, ITLN1, DAPP1, GAPDH, ABT1, COL5A2, ACER2, GNMT, CYSRT1, LSM14A, CLDN2, GSTA3, RTN3, IGLL1, CLDN1, CLEC7A, CYP46A1, FBXO2, USP7, YARS1, KLRC4, WSCD1, TCEAL3, PMAIP1, CCDC9, RHOG, TMEM38B, SNX9, TEX12, NAPG, NINJ1, DAZ2, CTAG1A, CSNK1E, ATP12A, ZDHHC7, ADPRS, HRH1, FSCN1, ARF6, CDH6, ZFYVE21, LGALS8, MED8, VPREB1, HRAS, TPK1, SS18, KRAS, ZFP69B, RILPL1, BAG1, FIGNL2, PAFAH1B3, PARP11, SLAMF6, MDH2, CD96
